Paper: PMC12477091
Source: Rummagene, which extracts columns of genes from supplementary tables. Genes are given as human symbols even where the study used another organism, and not in the table's order.

Column: 204_2025_Article_4139.nxml-Table_1-Enzyme
Genes (8): CYP2C8, CYP3A4, CYP2E1, CYP1A2, CYP2A6, CYP2D6, CYP2C9, CYP2B6

Column: 204_2025_4139_MOESM1_ESM.pdf-12-Gene
Genes (7): CYP2A6, CYP2C9, CYP2C8, CYP2B6, CYP2C19, CYP1A2, CYP1A1

Column: 204_2025_4139_MOESM1_ESM.pdf-13-Unnamed_0
Genes (5): CYP3A4, CYP2E1, CYP2D6, GAPDH, CYP3A5
